Source: Rummagene, which extracts columns of genes from supplementary tables. Genes are given as human symbols even where the study used another organism, and not in the table's order.

Genes (7): CCL5, IL33, RIPK3, CXCL1, CCR2, RIPK1, CCL2
Column: fmed-08-591790.nxml--Gene
Caption: direction (Bio-Rad iSkript-kit). The gene, gene bank number and primer sequences are given in **Tables 1A,B**  List of murine and human primer sequences used for RT-PCR analysis(A)CX3CL1TNFαCXCL1CXCL2/3CCL2CCL5CCR2RIPK1RIPK3IL3318s (housekeeping gene)(B)

Paper: PMC8006293
